Paper: PMC13747856
Source: Rummagene, which extracts columns of genes from supplementary tables. Genes are given as human symbols even where the study used another organism, and not in the table's order.

Column: Supplementaryfile1.docx-3-Gens
Genes (6): SLC2A1 PFKFB3 IL6 ALDOA PKM HK2
